Paper: PMC11385247
Gene lists read by software from the paper's tables and supplementary files (Rummagene). Names were converted to human gene symbols, whatever the organism studied; row order is not kept.

Column: tcr-13-08-4205.nxml-Table_1-Gene
Genes (8): ALDOA, DPY30, G6PD, GSK3B, HK1, HK2, PC, PFKL
